Paper: PMC11270435
Gene lists read by software from the paper's tables and supplementary files (Rummagene). Names were converted to human gene symbols, whatever the organism studied; row order is not kept.

Column: epigenomes-08-00028.nxml-Table_1-Gene_Name_as_Stated_in_the_Study
Genes (17): ABCG2, CTLA4, DAB2IP, DCLK1, LIFR, MSH2, NEFH, PON1, PPP1R13B, QPCT, RASSF1, SLFN11, SYNPO2, TCAIM, UQCRH, VHL, XAF1

Column: epigenomes-08-00028.nxml-Table_1-Gene_Name_As_Stated_in_the_Recent_HUGO_Nomenclature
Genes (20): ABCG2, CTLA4, DAB2IP, DCLK1, GJB1, LIFR, MSH2, NEFH, PON1, PPP1R13B, PYCARD, QPCT, RASSF1, SLC22A2, SLFN11, SYNPO2, TCAIM, UQCRH, VHL, XAF1
